Paper: PMC12614636
Source: Rummagene, which extracts columns of genes from supplementary tables. Genes are given as human symbols even where the study used another organism, and not in the table's order.

Column: v1.xml-Table-Unnamed_0
Genes (8): ABCA7, CLU, APOE, RELN, PLCG2, TREM2, APP, PICALM
